Gene lists read by software from the paper's tables and supplementary files (Rummagene). Names were converted to human gene symbols, whatever the organism studied; row order is not kept.

Genes (6): ACTA2, FN1, GAPDH, MMP9, MYOC, VIM
Column: ab3c01071.nxml--name
Caption: primers were generated using Primer3Plus (https://www.bioinformatics.nl/cgi-bin/primer3plus/primer3plus.cgi) design software. Specific primer sequences are given in **Table 1**  The Sequence of the Primer Set Used in the StudyACTA2FN1ITGβ3MMP9MYOCVIMGAPDH

Paper: PMC10646841
